Paper: PMC12276673
Source: Rummagene, which extracts columns of genes from supplementary tables. Genes are given as human symbols even where the study used another organism, and not in the table's order.

Column: 13578_2025_1445_MOESM1_ESM.pdf-1-gene
Genes (37): ACRV1, CCDC110, CCNI, CLGN, DNAJB6, ELAVL2, EQTN, GAGE2A, GARIN4, H4C3, HERC5, HMGA1, HMGB4, LDHC, LRTM3, LY6K, LYAR, MNS1, PPP3R2, PRAME, PRM1, PTTG1, RAD51AP2, SMC1B, SPACA1, SPATS1, SPINK2, SYCP1, SYCP3, TBPL1, TEX101, TKTL1, TNP1, TOP2A, TSBP1, ZCWPW1, ZNF428

Column: 13578_2025_1445_MOESM1_ESM.pdf-2-PRM2
Genes (29): ACTA2, AKAP4, APOA1, C7, CCL3, CCL4, CCL4L2, CD74, CFD, CITED1, CLU, DCN, DEFB119, EGR1, FATE1, GNG11, LELP1, MFAP4, MYH11, PRM1, PTGDS, RERGL, RGS5, SFRP1, SPARCL1, TAGLN, TNP1, TPM2, TSSK6
